Paper: PMC4270352
Gene lists read by software from the paper's tables and supplementary files (Rummagene). Names were converted to human gene symbols, whatever the organism studied; row order is not kept.

Column: v1.xml-Table_2-Gene_Symbols
Genes (25): ADRA1B APAF1 BGN CADM1 CD276 CEBPD DOK5 EPHB2 F2RL1 FLT1 GDF10 GDF6 HGF HLA-E IDE ITGA10 ITGA11 MGLL MYD88 OSMR PREP PRKCA TGFB2 VEGFC VLDLR
